Paper: PMC8885737
Source: Rummagene, which extracts columns of genes from supplementary tables. Genes are given as human symbols even where the study used another organism, and not in the table's order.

Column: 41420_2022_894_MOESM2_ESM.docx-0-Gene_names
Caption: TRIeasy™ LS Total RNA Extraction Reagent (YEASEN, #**1**)  Supplementary Information
Genes (10): CD86 LCN2 IL6 HAVCR1 IL10 GAPDH NLRP3 IL18 GSDMD RIGI
